Paper: PMC11120779
Source: Rummagene, which extracts columns of genes from supplementary tables. Genes are given as human symbols even where the study used another organism, and not in the table's order.

Column: genes-15-00565.nxml-Table_2-Gene_Nearest_Gene; genes-15-00565.nxml-Table_3-Gene_Nearest_Gene
Genes (8): ASTN1 B3GLCT GRM5 KCNQ5 MRPL46 SGIP1 SORCS3 TMEM106B
